Paper: PMC12085673
Source: Rummagene, which extracts columns of genes from supplementary tables. Genes are given as human symbols even where the study used another organism, and not in the table's order.

Column: 41467_2025_59860_MOESM16_ESM.xlsx-supp_figure_10-Fig_10a
Genes (71): CYCS, EIF4EBP1, PDCD4, REPS2, MAP2K1, RAF1, RICTOR, SFN, RB1CC1, TSC2, NSG2, AKT1, SREBF1, RRAGC, IRS1, YWHAB, MAPK3, PLD1, BNIP3, POLDIP3, ADAM23, RPS6KA1, EIF4A1, YY1, DEPTOR, AKT1S1, RPS6KB1, MLST8, PPARGC1A, RHEB, CDK2, PXN, NRCAM, ATG13, EIF4B, FBXW11, PCSK5, YWHAG, HRAS, EEF2, YWHAZ, CLIP1, PDPK1, YWHAE, SGK1, ULK1, RAC1, MAP2K2, YWHAH, TSC1, RRAGA, ULK2, MTOR, RHOA, IKBKB, RRAGB, YWHAQ, DDIT4, RRN3, CCNE1, BRAF, PRKCA, MAPK1, EIF4E, PLD2, MAPKAP1, RPTOR, PML, RRAGD, NRAS, PRR5
